Paper: PMC8665263
Gene lists read by software from the paper's tables and supplementary files (Rummagene). Names were converted to human gene symbols, whatever the organism studied; row order is not kept.

Column: mmc1.docx-1-Gene_names
Caption: Multimedia component 1
Genes (94): ACTG1 ADAMTS13 AKR1B1 ALB ALDOA ANP32A APOC3 ASL B2M C1QBP C3 CAT CCDC116 CCT8 CD81 CFL1 CKB CLU CNDP2 COL6A1 CORO1C CUTA DRC2 EEF1B2 EEF2 EIF3G EIF5A ENO1 FABP5 FABP7 GAPDH GFAP GPI H2AJ HNRNPA1 HNRNPK HPX HSPA4 HSPA8 IGFBP2 IGFBP5 IGFBP7 LAMA5 LAMC1 LDHB LEPR LGALS1 LGALS3BP MARCKS MDH2 MIF MMP2 MSN NME1-NME2 NUCLEOLIN PAICS PARK7 PCLO PFN1 PGAM2 PGK1 PNP PPIA PRDX2 PRDX6 PSMB6 PYGL RACK1 RPL5 RPSA S100A11 S100A13 SERPINC1 SET SOD1 SPARC STIP1 SUMO3 TF TIMP1 TKT TMSB4X TNC TPI1 TSSK4 TUBA1A TUBB6 TXN UBB UBE2L3 VCP VGF VIM ZNF853

Column: mmc1.docx-2-Gene_names
Caption: Multimedia component 1
Genes (389): ABCA13 ABLIM1 ACLY ACTB ACTG1 ACTN1 ACTN4 ADAM32 ADAMTS13 AGRN AGT AHCY AHSA1 AK2 ALB ALDH16A1 ALDH1A1 ALDH2 ALDH7A1 ALDOA ALDOC ALYREF ANP32B ANXA1 ANXA5 ANXA6 APEX1 APOA1 APOC3 APOE APP ARG1 ARHGDIA ASL ATOX1 ATP5F1A ATP5F1B ATP5F1D B2M BANF1 BCAT1 BCLAF1 BTF3 C1QBP C3 CA2 CALR CAPRIN1 CAT CCT2 CCT3 CCT4 CCT5 CCT7 CCT8 CD44 CD81 CDH2 CDV3 CFI CFL1 CHRDL1 CKB CLIC1 CLTC CLU CNBP CNDP2 COL3A1 COL4A2 COL6A1 COTL1 CRIP2 CS CSE1L CTSD DBI DCDC1 DDX17 DDX21 DENR DHX9 DKK3 DPP3 DPYSL2 DPYSL3 DRC2 DSG1 DSP EEF1B2 EEF1G EEF2 EIF2S2 EIF3G EIF3M EIF4A1 EIF4A3 ENO1 EZR FABP5 FABP7 FASN FAT3 FBL FBLN1 FCN3 FGB FGFBP3 FKBP4 FLG2 FLNA FSCN1 FTO FUBP1 GANAB GAP43 GAPDH GART GDI1 GDI2 GFAP GLUL GOLM1 GOT2 GPC1 GPI GSN GSR GSTP1 H1-2 H1-5 H4C1 HDAC7 HDGF HMCN1 HMGB1 HMOX2 HNRNPA3 HNRNPD HNRNPDL HNRNPF HNRNPH3 HNRNPK HNRNPL HNRNPM HNRNPR HNRNPU HPX HSD17B10 HSP90AA1 HSP90AB1 HSP90B1 HSPA4 HSPA5 HSPA8 HSPA9 HSPD1 HSPH1 IGFBP2 IGFBP5 ILF3 INS IPO5 ISYNA1 ITGA7 JCHAIN JPT1 JUP KARS1 KCNN4 KDSR KIAA0319 KIF4A KPNB1 KPRP LAMA5 LDHA LDHB LGALS3BP LMNA LMNB1 LMNB2 LRRC59 MAP1B MARCKS MARCKSL1 MATK MDH1 MDH2 MIF MSN MTHFD1 MYH9 MYL6 NACA NAP1L1 NAP1L4 NARS1 NASP NCOA4 NES NFIB NONO NPEPPS NPM1 NPM3 NRCAM NSD1 NSFL1C NUCB1 NUCLEOLIN ORC3 OTUB1 P4HA2 PA2G4 PABPN1 PAFAH1B3 PAICS PARK7 PCBP1 PCDHB15 PCLO PCNA PDE1A PDIA3 PDIA4 PDIA6 PEBP1 PEPD PFAS PFN1 PGAM1 PGD PGK1 PGLS PHB1 PHF6 PKM PLS3 PLSCR5 PLTP PNP PPA1 PPARD PPIA PPIB PPP2R1A PPT1 PRDX1 PRDX2 PRDX3 PRDX6 PRSS3 PSAP PSAT1 PSMA2 PSMA3 PSMA4 PSMA5 PSMA6 PSMB1 PSMB2 PSMB4 PSMB5 PSME2 PTBP1 PTGES3 PTMA PTMS PTPRZ1 PTX3 PUF60 RACK1 RAD23A RALBP1 RAN RBM8A RBP1 RCC1 RCC2 RNH1 RPL10 RPL11 RPL12 RPL13 RPL14 RPL15 RPL19 RPL23 RPL3 RPL30 RPL4 RPL5 RPL6 RPL7 RPL7A RPL9 RPLP1 RPLP2 RPS12 RPS13 RPS14 RPS16 RPS17 RPS2 RPS28 RPS3 RPS4X RPS5 RPS6 RPS7 RPS8 RPSA RUVBL1 S100A11 S100A9 SCG2 SERBP1 SERPINC1 SERPINF1 SERPINH1 SHROOM1 SLC25A3 SLC25A5 SNRPA SNRPD2 SNRPD3 SNRPF SOD1 SORD SP1 SPAG8 SPARC SPARCL1 SPEF2 SPP1 SRP14 SRRM2 SSB SUB1 SUPT16H SYNCRIP TAGLN2 TCP1 TF TGS1 TIMP1 TKT TLN1 TMED10 TMSB10 TMSB4X TNC TNPO1 TPI1 TPM3 TPM4 TRA2B TRAP1 TRIM28 TUBB TUBB3 TUBB8 TUFM TXN TXNDC5 TXNRD1 U2AF1 UBA1 UBFD1 UCHL1 UQCRC1 USP14 VCL VCP VDAC1 VDAC2 VGF VIM WDR1 WDR45 WT1 XIRP2 XRCC5 XRCC6 YBX1 YWHAE YWHAZ ZNF462
